Source: Rummagene, which extracts columns of genes from supplementary tables. Genes are given as human symbols even where the study used another organism, and not in the table's order.

Genes (9): CCL2 CXCL8 EGF IL10 IL2 IL4 IL6 RHBDF2 VEGFA
Column: tcrm-9-055.nxml--Biomarker
Caption: **Table 2**  Inflammatory biomarkers on visit 1 and on test of cure (TOC) in the overall study population and in the study groupsVISIT 1KL6, UI/mLIL2IL4IL6IL8IL10VEGFIFNβTNFαIL1αIL1βMCP1EGFTOCIFNγ

Paper: PMC3575210
